Paper: PMC5345102
Gene lists read by software from the paper's tables and supplementary files (Rummagene). Names were converted to human gene symbols, whatever the organism studied; row order is not kept.

Column: srep44184.nxml--Gene
Caption: of an intron. RPLP0 and RPS20 mRNA were used as internal controls for normalization75 (**Table 2**)  Primers used for qPCRALPPAMHBZRPCOL2A1CYP11A1CYP17A1DHHHSD3B2HSD17B3INSL3KITLIN28APOU5F1RPLP0RPS20SOX9SRD5A3STARTFAP2C
Genes (19): ALPP AMH COL2A1 CYP11A1 CYP17A1 DHH HSD17B3 HSD3B2 INSL3 KIT LIN28A POU5F1 RPLP0 RPS20 SOX9 SRD5A3 STAR TFAP2C TSPO
